Paper: PMC10931715
Source: Rummagene, which extracts columns of genes from supplementary tables. Genes are given as human symbols even where the study used another organism, and not in the table's order.

Column: ijms-25-02789.nxml-Table_1-Molecule
Genes (10): TLR2, LY96, IL10, CASP9, PTPN2, INAVA, ATG16L1, IL1RN, TLR4, TNFRSF1B
